Paper: PMC1871571
Gene lists read by software from the paper's tables and supplementary files (Rummagene). Names were converted to human gene symbols, whatever the organism studied; row order is not kept.

Column: 1477-5956-5-6.nxml--Symbol
Caption: Overall, fourteen protein species showed a statistically significant change in abundance of **1**  Proteins identified by LC-MS/MS, showing different expression levels in the different cell lines. Detailed information on peptides/proteins identification is reported in Additional File 2PDCD6IPCALRALDH1A3aALDH1A3bTUFMHIBCHGAPDHANXA2TAGLN2FABP4LMNAGRP94NDUFS3TPI
Genes (12): ANXA2, CALR, FABP4, GAPDH, HIBCH, HSP90B1, LMNA, NDUFS3, PDCD6IP, TAGLN2, TPI1, TUFM
